Paper: PMC8698516
Source: Rummagene, which extracts columns of genes from supplementary tables. Genes are given as human symbols even where the study used another organism, and not in the table's order.

Column: biomedicines-09-01903.nxml--Hepatokines
Caption: review, we summarized target organs or cells of important hepatokines and their biological functions (**Table 1**)  Target organs or cells of hepatokines and their biological functionsANGPTL3ANGPTL4ANGPTL6ANGPTL8Fetuin-AFetuin-BFGF21Selenoprotein PLECT2FollistatinHepassocinRBP4SMOC1GDF15
Genes (9): ANGPTL3 ANGPTL4 ANGPTL6 ANGPTL8 FGF21 GDF15 LECT2 RBP4 SMOC1
